Source: Rummagene, which extracts columns of genes from supplementary tables. Genes are given as human symbols even where the study used another organism, and not in the table's order.

Genes (7): RPS13, RPS15, RPS16, RPS17, RPS18, RPS19, RPS20
Column: 11517_2019_Article_2047.nxml--Unnamed_3; 11517_2019_Article_2047.nxml--Unnamed_5
Caption: happened considerably more often since the criterion for retraining was less strict. Finally, Table **3**  Online and offline performance for both groups (mean accuracy was calculated over the feedback period from second 4 to second 8)Offline SupervisedMean (%)S11S12S13S14S15S16S17S18S19S20

Paper: PMC6828633
